Paper: PMC10697576
Gene lists read by software from the paper's tables and supplementary files (Rummagene). Names were converted to human gene symbols, whatever the organism studied; row order is not kept.

Column: pone.0295076.s001.docx-0-Gene
Caption: **S1 Table**  Sequence of primers for real-time PCR analysis.(DOCX)  Click here for additional data file
Genes (6): GAPDH TIMP1 CCND1 COL1A1 SIRT1 COL2A1
